Paper: PMC6251918
Gene lists read by software from the paper's tables and supplementary files (Rummagene). Names were converted to human gene symbols, whatever the organism studied; row order is not kept.

Column: 41398_2018_304_MOESM1_ESM.docx-4-DIAGRAMv3_2
Caption: from GOMAP as outliers based on the first and second MDS components (Supplementary Figure **1**)  Supplementary Material
Genes (6): BCL11A KLF14 MSRA SLC44A4 TNXB VPS13C

Column: 41398_2018_304_MOESM1_ESM.docx-5-Unnamed_5
Caption: from GOMAP as outliers based on the first and second MDS components (Supplementary Figure **1**)  Supplementary Material
Genes (18): CACNA1I CNTN4 DLG2 FOXP1 GPR176 HLA-B IMMP2L LCORL MOCS2 PCBP3 PROX1 REV3L SATB2 SBNO1 SLC2A2 TLE1 WDR82 ZFAND6

Column: 41398_2018_304_MOESM1_ESM.docx-6-Gene
Caption: from GOMAP as outliers based on the first and second MDS components (Supplementary Figure **1**)  Supplementary Material
Genes (29): ATP6V1G2 CDKAL1 CISD2 DDX39B EHBP1L1 EHMT2 GIP HLA-B HLA-DRB1 KCNJ11 KCNK7 MCCD1 MICB NEU1 NFKBIL1 PROX1 PRRT1 RCCD1 SLC44A4 SLC9B1 SLC9B2 SNF8 SSR1 TSPAN8 UBE2D3 UBE2Z UNC45A ZBTB12 ZFAND6
